Paper: PMC7195220
Gene lists read by software from the paper's tables and supplementary files (Rummagene). Names were converted to human gene symbols, whatever the organism studied; row order is not kept.

Column: v1.xml-Table_2-Gene
Genes (9): CYP1A2, CYP2C19, VKORC1, OPRM1, SLCO1B1, SLC6A4, CYP2D6, CYP2C9, COMT
